Paper: PMC7297775
Gene lists read by software from the paper's tables and supplementary files (Rummagene). Names were converted to human gene symbols, whatever the organism studied; row order is not kept.

Column: ECE3-10-4609-s022.xlsx-Data_S1-State
Caption: site across the species native range in western North America (Figure 1 and Figure **S1**)  Data S1  Click here for additional data file
Genes (6): MCAT QPCT AQP1 MB ID1 MITF
